Paper: PMC12542196
Gene lists read by software from the paper's tables and supplementary files (Rummagene). Names were converted to human gene symbols, whatever the organism studied; row order is not kept.

Column: 13098_2025_1975_MOESM1_ESM.xls-Supplementary_Table_1-Unnamed_1
Genes (44): ABCA10 ABCA8 ABCA9 ACKR1 ACTA2 ADIPOR2 CD163 CD68 CD79A CD79B CIDEA COL1A1 COL1A2 COL3A1 COL6A1 COL6A3 CPA3 ERG F13A1 FABP4 GNLY KIT LAMA2 LEP LGMN LUM LYZ MAN1A1 MRC1 MS4A1 MYH11 NKG7 PDE4D PECAM1 PLVAP PRF1 S100A8 S100A9 SLIT2 STAT1 STAT4 TAGLN TREM2 VWF
